Paper: PMC13743710
Gene lists read by software from the paper's tables and supplementary files (Rummagene). Names were converted to human gene symbols, whatever the organism studied; row order is not kept.

Column: 43657_2026_319_MOESM1_ESM.docx-0-Gene
Genes (17): ACTN2, GATA4, ACTA2, MYOD1, NKX2-5, CAMK2D, TNNT2, MYH11, RYR2, TBX5, MYH7, TBX1, ATP2A2, TNNI3, MYH6, GAPDH, MYOG
